Paper: PMC8898710
Source: Rummagene, which extracts columns of genes from supplementary tables. Genes are given as human symbols even where the study used another organism, and not in the table's order.

Column: CAS-113-1018-s002.docx-0-Genomic_alterations
Caption: analyzed the association between these genomic alterations and PFS in each treatment group (Table **S4**)  Table S4  Click here for additional data file
Genes (5): CTTN FGF19 FGF4 LTO1 MYEOV
